Paper: PMC12031652
Gene lists read by software from the paper's tables and supplementary files (Rummagene). Names were converted to human gene symbols, whatever the organism studied; row order is not kept.

Column: v1.xml-Table_1-Marker
Genes (13): ITGB2, CD47, CD44, FCGR1A, CXCR1, FCGR3B, CEACAM8, CR1, LTB4R, CD14, SELL, CD63, ICAM1
